Source: Rummagene, which extracts columns of genes from supplementary tables. Genes are given as human symbols even where the study used another organism, and not in the table's order.

Genes (6): ALK BRCA1 EGFR ERCC1 RRM1 VEGFA
Column: v1.xml-Table_1-Parameter

Paper: PMC3865930
